Paper: PMC4758888
Gene lists read by software from the paper's tables and supplementary files (Rummagene). Names were converted to human gene symbols, whatever the organism studied; row order is not kept.

Column: v1.xml-Table_2-Unnamed_1
Genes (5): GNB3, GSG1, OCA2, TEAD1, TSPAN10
